Paper: PMC12055380
Source: Rummagene, which extracts columns of genes from supplementary tables. Genes are given as human symbols even where the study used another organism, and not in the table's order.

Column: EHF2-12-1640-s001.docx-0-Genes
Genes (6): GAPDH, GDF15, LGALS3, MPO, NPPB, TIMP1
